Paper: PMC12105135
Gene lists read by software from the paper's tables and supplementary files (Rummagene). Names were converted to human gene symbols, whatever the organism studied; row order is not kept.

Column: 12864_2025_11712_MOESM1_ESM.xlsx-Table_S2-Unnamed_1
Genes (227): ACOD1 ADGRB2 ADGRE3 ADGRL1 ADH6 ALDH3B2 ART3 ASXL3 ASZ1 ATP2B3 ATP6V1E2 AWAT2 B3GAT1 B4GALNT2 BBOX1 BCL2A1 BDNF BEAN1 BMAL2 BPIFA1 CAPN14 CARMIL3 CCDC92B CCL2 CCL8 CCN5 CD274 CD69 CDH1 CDH26 CES3 CFB CHI3L2 CHRNA1 CHRNA5 CLEC4F COL11A1 COL11A2 COL2A1 CPA6 CRHR2 CRTAM CTBS CTLA4 CXCL1 CXCL5 CXCL8 CXCR5 CYP24A1 DKK1 DNASE2B DRC11L DRC12 DUSP2 EPHA5 ESM1 ETNPPL FAM181B FCRL3 FETUB FGF16 FJX1 FOSL1 FOXN1 FOXO6 FUT1 GABRA3 GABRD GABRP GADL1 GAL3ST2 GJB6 GMNC GPR61 GPRIN2 GRID2IP GRIN2D GRK7 GSDME GZMA HIPK4 HOXA3 HOXB5 HOXB8 HS6ST3 IFNG IGF2BP3 IL12B IL17A IL17F IL19 IL1B ISG15 ITIH3 IVL KCNG2 KCNH2 KCNH8 KCNK1 KERA KLK1 KLK12 KLK13 KLK9 KMO KNG1 KRT16 KRT36 KRTDAP LCN2 LHFPL7 LMOD2 LPO LRRC73 LRRD1 LTF LY6D LY6G6F MFSD2A MISP MMP13 MMP25 MUC1 MYO18B MYO3A MYPN NCCRP1 NCMAP NCR1 NFE2 NHERF4 NKAIN1 NKX2-8 NOS2 NPHS2 OPTC OSM OSR2 P2RY6 PADI1 PAX6 PBLD PCARE PDZD7 PHYHIP PIK3C2G PKD2L1 PLA2G3 PLAUR PLCH1 PLEK PLPPR5 PRR16 PRRT1 PRSS27 PRSS37 PRSS53 PSORS1C2 PTP4A3 RASGEF1C RBP2 RDH12 RETN RHPN1 RND1 RPTN SBSN SCG2 SCN5A SCRT1 SDS SERHL2 SERPINA1 SFTPC SH2D5 SH2D7 SIX2 SLC26A3 SLC26A4 SLC26A9 SLC27A2 SLC27A6 SLC38A3 SLC3A1 SLC5A5 SLC5A8 SLC7A11 SLC9A4 SLURP1 SMPDL3B SORCS1 SOX8 SPINK5 SPINK6 SPINK7 SPINK9 SPMIP5 SPP1 SPRED3 STX1A SYT2 TCHH TCN1 TEDDM1 TIGIT TMEM174 TMOD4 TMPRSS11F TNFRSF13C TNFRSF9 TREH TREM1 TRHR TRIM4 TSKS TTC9B TYRP1 UGT8 UNC93A USH1C VNN2 WDR97 WFDC5 WNT6 WSCD2 XIRP2 ZBTB8B

Column: 12864_2025_11712_MOESM1_ESM.xlsx-Table_S2-Unnamed_2
Genes (233): ACOD1 ADGRB2 ADGRE3 ADGRL1 ADH6 ALDH3B2 APOBEC3G ART3 ASXL3 ASZ1 ATP2B3 ATP6V1E2 AWAT2 B3GAT1 B4GALNT2 BBOX1 BCL2A1 BDNF BEAN1 BMAL2 BPIFA1 C11orf91 C3orf52 C6orf15 CAPN14 CARMIL3 CCDC92B CCL2 CCL8 CCN5 CD274 CD69 CDH1 CDH26 CES3 CFB CHI3L2 CHRNA1 CHRNA5 CLEC4F COL11A1 COL11A2 COL2A1 CPA6 CRHR2 CRTAM CTBS CTLA4 CXCL1 CXCL6 CXCL8 CXCR5 CYP24A1 DKK1 DNASE2B DRC11L DRC12 DUSP2 EPHA5 ESM1 ETNPPL FAM181B FCRL3 FETUB FGF16 FJX1 FOSL1 FOXN1 FOXO6 FUT1 GABRA3 GABRD GABRP GADL1 GAL3ST2 GJB6 GMNC GPR61 GPRIN2 GRID2IP GRIN2D GRK7 GSDME GZMA HIPK4 HOXA3 HOXB5 HOXB8 HS6ST3 IFNG IGF2BP3 IL12B IL17A IL17F IL19 IL1B ISG15 ITIH3 IVL KCNG2 KCNH2 KCNH8 KCNK1 KERA KLK1 KLK12 KLK13 KLK9 KMO KNG1 KRT16 KRT36 KRTDAP LCN2 LHFPL7 LMOD2 LPO LRRC73 LRRD1 LTF LY6D LY6G6F MFSD2A MISP MMP13 MMP25 MUC1 MYO18B MYO3A MYPN NCCRP1 NCMAP NCR1 NFE2 NHERF4 NKAIN1 NKX2-8 NOS2 NPHS2 OPTC OSM OSR2 P2RY6 PADI1 PAX6 PBLD PCARE PDZD7 PHYHIP PIK3C2G PKD2L1 PLA2G3 PLAUR PLCH1 PLEK PLET1 PLK5 PLPPR5 PRR16 PRRT1 PRSS27 PRSS37 PRSS53 PSORS1C2 PTP4A3 RASGEF1C RBP2 RDH12 RETN RHPN1 RND1 RPTN SBSN SCG2 SCN5A SCRT1 SDS SERHL2 SERPINA1 SFTPC SH2D5 SH2D7 SIX2 SLC26A3 SLC26A4 SLC26A9 SLC27A2 SLC27A6 SLC38A3 SLC3A1 SLC5A5 SLC5A8 SLC7A11 SLC9A4 SLURP1 SMPDL3B SORCS1 SOX8 SPINK5 SPINK6 SPINK7 SPINK9 SPMIP5 SPP1 SPRED3 STX1A SYT2 TCHH TCN1 TEDDM1 TIGIT TMEM174 TMOD4 TMPRSS11F TNFRSF13C TNFRSF9 TREH TREM1 TRHR TRIM4 TSKS TTC9B TYRP1 UGT8 UNC93A USH1C VNN2 WDR97 WFDC5 WNT6 WSCD2 XIRP2 ZBTB8B

Column: 12864_2025_11712_MOESM1_ESM.xlsx-Table_S3-Table_S3_Genes_comprising_the_turquoise_module_Number_of_edge_and_expression_level_of_8_timepoints_are_displayed_together
Genes (48): ACOD1 ADGRE3 CAPN14 CCL20 CD274 CFB CHI3L2 CTLA4 CXCL5 CXCL8 DNASE2B ESM1 FUT1 IL12B IL17A IL17F IL19 IL1B ISG20 KLK10 KLK12 KLK13 KLK9 KNG1 KRTDAP LHFPL7 LPO LY6D MFSD2A MUC1 OSM PKD2L1 PLA2G3 PLEK PRSS53 PSORS1C2 RDH12 S100A9 SBSN SDS SLC26A9 SLC5A8 SPINK9 TCN1 TIGIT TREM1 UNC93A WFDC5

Column: 12864_2025_11712_MOESM1_ESM.xlsx-Table_S4-Table_S4_Genes_comprising_the_blue_module_Number_of_edge_and_expression_level_of_8_timepoints_are_displayed_together
Genes (22): ADH6 CES3 DRC12 GAL3ST2 GPRIN2 IVL NHERF4 PADI1 PCARE PIK3C2G PLCH1 RBP2 SERPINA1 SLC26A3 SLC27A2 SLC30A10 SLURP1 SPINK5 TAS2R60 TCHH TTC9B ZBTB8B
